Paper: PMC10817375 (part 2 of 4)
Source: Rummagene, which extracts columns of genes from supplementary tables. Genes are given as human symbols even where the study used another organism, and not in the table's order.

Column: aging-16-205363-s002.xlsx-KICH-id
Genes (2069): A4GALT, AARSD1, AASDH, AATF, ABCA8, ABHD15, ABHD16A, ABI3, ABR, ABRACL, ABT1, ACACB, ACADVL, ACAP1, ACAP3, ACOT13, ACOT9, ACTA2, ACTR1A, ACTR6, ACVR2B, ACVRL1, ADA, ADAM15, ADAM28, ADAM8, ADAMTS10, ADAMTS6, ADAMTS8, ADAMTSL1, ADAP2, ADGRD1, ADGRE1, ADGRE2, ADGRG5, ADGRV1, ADIPOR1, ADIPOR2, ADNP, ADNP2, ADORA2A, ADORA2B, ADORA3, ADPRS, ADRA2C, ADRM1, AFG2A, AFG3L2, AGAP1, AGAP2, AGPAT4, AGRN, AGTRAP, AHCYL2, AIDA, AIF1, AIM2, AKAP3, AKAP6, AKIP1, AKR1A1, ALDH18A1, ALDH3B1, ALDH6A1, ALG10, ALG10B, ALOX15, ALOX5, ALOX5AP, ALPL, AMER1, AMPD2, ANAPC5, ANG, ANGEL1, ANGPT1, ANGPTL1, ANKH, ANKRD17, ANKRD28, ANKRD31, ANKRD34A, ANKRD39, ANKRD53, ANP32A, ANXA1, ANXA9, AOAH, AP1AR, AP1S3, AP4S1, APBB1IP, APOBEC3C, APOBR, APOC1, APOC2, APOL3, ARHGAP10, ARHGAP15, ARHGAP22, ARHGAP25, ARHGAP30, ARHGAP31, ARHGAP35, ARHGAP45, ARHGAP5, ARHGAP9, ARHGDIA, ARHGDIB, ARHGEF2, ARID5A, ARIH2, ARK2N, ARL1, ARL4C, ARL6, ARL8A, ARL8B, ARMC8, ARMH3, ARMS2, ARNT, ARPC1B, ARPC2, ARPC5, ARRDC2, ARRDC5, ARSB, ARVCF, ASB2, ASB8, ASCL2, ASGR2, ASPN, ASPSCR1, ASS1, ASXL1, ASXL3, ATAD3A, ATF5, ATG14, ATP10A, ATP10B, ATP10D, ATP11B, ATP13A2, ATP2B1, ATP2B2, ATP5IF1, ATP5MC1, ATP6V0A2, ATP6V1A, ATP8A1, ATP9B, ATPAF2, ATR, ATRN, ATXN2, ATXN7, ATXN7L3, ATXN7L3B, AUP1, AURKAIP1, AVPI1, AVPR1A, AXL, AZGP1, B2M, BABAM2, BACC1, BAIAP2, BATF, BATF3, BAZ2A, BBLN, BBOX1, BBS10, BBX, BCDIN3D, BCL2, BCL2A1, BCL3, BCOR, BEGAIN, BEX4, BGN, BID, BIK, BLMH, BLTP1, BMP1, BOD1L1, BRAP, BRD7, BRI3BP, BRMS1L, BRWD1, BTK, BTN2A1, BTN2A2, BTN3A1, BTN3A2, BTN3A3, BUB3, C10orf67, C12orf43, C12orf76, C1QA, C1QB, C1QC, C1QTNF1, C1QTNF7, C1S, C1orf115, C1orf122, C1orf162, C1orf174, C1orf198, C1orf216, C1orf35, C1orf50, C1orf54, C2CD2L, C2CD5, C2orf81, C3AR1, C6orf47, C6orf62, CAAP1, CACNA2D3, CADPS, CALHM2, CALHM4, CALM3, CALR3, CAMK4, CAMKMT, CAMTA2, CAP1, CAPN12, CAPN3, CAPNS2, CAPS2, CAPZA1, CAPZB, CARD10, CARD11, CARD16, CARD9, CARHSP1, CARMIL2, CARS2, CASP1, CASP10, CAVIN3, CBFA2T3, CBLL1, CC2D1B, CCDC102B, CCDC126, CCDC149, CCDC167, CCDC17, CCDC174, CCDC184, CCDC39, CCDC77, CCDC88B, CCDC88C, CCL19, CCL3, CCL4, CCL5, CCL8, CCND3, CCNG2, CCNT1, CCR1, CCR5, CCR6, CCR7, CCT3, CD101, CD14, CD1C, CD1D, CD2, CD226, CD244, CD300A, CD300C, CD300LF, CD302, CD33, CD37, CD38, CD3D, CD3E, CD3G, CD4, CD40LG, CD48, CD5, CD52, CD53, CD58, CD6, CD68, CD7, CD72, CD74, CD86, CD9, CDC14C, CDC42EP5, CDC42SE1, CDK11B, CDK13, CDK6, CDR2L, CDRT4, CEACAM21, CEBPA, CEBPE, CELF4, CEP152, CEP192, CEP20, CEP44, CEPT1, CERKL, CERS2, CFAP119, CFAP92, CFD, CFI, CFP, CGGBP1, CHCHD5, CHD6, CHD9, CHI3L1, CHIC1, CHMP1B, CHPF, CHRD, CHRNE, CHST11, CHST12, CHST13, CHST15, CHSY1, CIART, CIMAP1B, CIROZ, CISD3, CKLF, CLASP2, CLCN3, CLDN20, CLDN3, CLDN5, CLDND1, CLEC10A, CLEC12A, CLEC1A, CLEC2B, CLEC4A, CLEC4E, CLEC5A, CLEC7A, CLIC1, CLIC2, CLIC3, CLIP1, CLTB, CMBL, CMKLR1, CMPK2, CMTM3, CMTM7, CNOT1, CNOT11, CNPY3, CNRIP1, CNTROB, COASY, COL18A1, COL23A1, COL6A2, COL6A6, COL8A2, COL9A2, COLEC11, COMMD1, COMMD2, COPS3, COPZ2, COQ7, CORIN, CORO1A, CORO1C, COTL1, COX5B, COX7A2, COXFA4L3, CP, CPED1, CPLANE2, CPOX, CPSF6, CPXM2, CRACDL, CRAMP1, CREBBP, CRIP1, CRLF3, CRNKL1, CRTAM, CRTC2, CRYAB, CRYBB1, CRYBB2, CRYBG3, CSF1, CSF1R, CSF2RA, CSF2RB, CSF3R, CSK, CSNK2A1, CSNK2A3, CSNK2B, CSRP1, CST7, CSTA, CTCF, CTDNEP1, CTDSP2, CTLA4, CTNNBIP1, CTNS, CTSH, CTSS, CTSW, CXCL12, CXCL16, CXCR3, CYB5R1, CYBA, CYBB, CYBC1, CYGB, CYP2S1, CYP4F22, CYP4X1, CYP51A1, CYRIA, CYTH1, CYTH4, DAGLB, DAPP1, DAZAP2, DBI, DCAF16, DCANP1, DCBLD1, DCBLD2, DCDC2, DCP1A, DDIT4, DDX17, DDX23, DDX39A, DDX47, DEDD, DEF6, DEGS1, DENND3, DERL2, DESI1, DGCR6, DGKA, DGKG, DHFR2, DHRS7, DHRS9, DHX38, DIDO1, DIO3, DISC1, DLEC1, DLG1, DLX5, DMPK, DNAJC14, DNAJC17, DNAJC19, DNMBP, DOCK2, DOK1, DOK2, DOK3, DOK5, DPEP2, DPEP3, DPY19L2, DPYSL2, DTNBP1, DTX1, DUSP11, DUSP22, DUSP23, DUSP3, DUSP5, DXO, DYNLT3, DYNLT5, DZANK1, DZIP1L, DZIP3, EARS2, EBI3, ECM1, ECT2L, EFCC1, EFHD2, EGFL7, EHBP1L1, EID3, EIF1AX, EIF1B, EIF2B1, EIF2B4, EIF3L, EIF4A1, EIF4A2, EIF4B, EIF4E3, EIF4G1, EIF5A, ELAC1, ELAC2, ELF2, ELL3, ELMO1, ELOVL1, ELP1, ELP2, ELP5, EMC6, EMILIN1, EMILIN2, EMP3, ENG, ENO1, ENSA, EP400, EPAS1, EPDR1, EPG5, EPHX1, EPM2AIP1, EPN2, EPS8, ERAL1, ERC2, ERCC4, ERMARD, ESYT1, ETNK1, ETS2, ETV2, EVA1B, EVA1C, EVI2A, EVI2B, EXO5, EXOC3L2, EXOC3L4, EXOSC1, FAABTP, FAAH, FAAP100, FABP7, FADS3, FAM107A, FAM110D, FAM13A, FAM13C, FAM151B, FAM167B, FAM168A, FAM178B, FAM20A, FAM234B, FAM43A, FAM43B, FAM53A, FAM78A, FAM89A, FAN1, FASLG, FBXO33, FBXO34, FBXO6, FBXW8, FCAR, FCER1G, FCGR1A, FCGR2A, FCGR2B, FCGR3A, FCN2, FCN3, FDXR, FERMT3, FERRY3, FES, FEZ1, FFAR4, FGD2, FGF18, FGR, FHL3, FHOD1, FITM2, FKBPL, FKTN, FLCN, FLII, FLOT1, FLT3, FMNL1, FMO3, FNDC4, FOXF2, FOXK2, FOXO1, FRMD4A, FRMD4B, FRMD8, FSCN1, FST, FUT5, FUT7, FXR2, FXYD5, FYN, FZD8, G2E3, G6PC3, GABARAP, GAL3ST4, GALNS, GALNT18, GALNT4, GALNT6, GALNTL6, GAPT, GARIN4, GARNL3, GBA1, GBGT1, GBP1, GBP4, GBP5, GCN1, GCNT1, GFM1, GFUS, GGT5, GGTA1, GIMAP1, GIMAP2, GIMAP4, GIMAP5, GIMAP7, GIT1, GJB5, GJD3, GLCCI1, GLI1, GLIPR2, GLMP, GLRX2, GMDS, GMFG, GMIP, GMPPA, GNA11, GNA14, GNA15, GNAI2, GNB1, GNB4, GNGT2, GNPDA1, GNPTAB, GOLGA4, GOLGB1, GOLIM4, GORASP1, GPATCH2L, GPATCH3, GPBAR1, GPN2, GPN3, GPR132, GPR153, GPR171, GPR179, GPR26, GPR34, GPR65, GPR84, GPRIN1, GPS2, GPSM3, GRAP, GREB1, GRK4, GRN, GSDMA, GSDME, GSK3B, GTF2H3, GTF3A, GTF3C6, GTPBP2, GUK1, GXYLT1, GYPC, GZMB, H2AC11, H2BC18, H4C16, HACD3, HACL1, HAMP, HBA2, HCFC1, HCLS1, HCST, HDGF, HEBP2, HECTD4, HES4, HFE, HHAT, HHEX, HIC1, HIVEP3, HK3, HKDC1, HLA-A, HLA-B, HLA-C, HLA-DMA, HLA-DOA, HLA-DOB, HLA-DPA1, HLA-DPB1, HLA-DQA1, HLA-DQB1, HLA-DQB2, HLA-DRA, HLA-DRB1, HLA-E, HLA-F, HLA-G, HMGCL, HNRNPA1L2, HNRNPUL1, HOMER3, HPCAL1, HPGDS, HPS1, HPSE2, HRAS, HRK, HS1BP3, HS3ST3A1, HSP90B1, HSPA13, HSPB2, HSPB8, HTRA2, HTRA3, HVCN1, ICAM1, ICAM2, ICOSLG, ID2, IDH3G, IDNK, IER5, IER5L, IFI16, IFI27, IFI27L1, IFI27L2, IFI30, IFI35, IFI44, IFI44L, IFIT1, IFIT2, IFIT3, IFIT5, IFITM1, IFITM2, IFNG, IFNGR1, IFNLR1, IFT20, IFT25, IGF1R, IGF2BP2, IGFBP4, IGHMBP2, IGSF21, IGSF6, IGSF9B, IKZF1, IKZF4, IL10RA, IL12RB1, IL15RA, IL16, IL18RAP, IL21R, IL27RA, IL2RA, IL2RG, IL32, IL33R, IL4I1, IL4R, ILF3, ILKAP, IMPACT, INF2, INMT, INO80B, INO80C, INPP1, INPP5K, INSRR, INTU, IPO8, IQCN, IRAG2, IRAK3, IRAK4, IREB2, IRF1, IRF4, IRF5, IRF8, IRF9, IRX2, IRX3, IRX5, ISG15, ISG20, ITFG1, ITGA3, ITGAD, ITGAE, ITGAL, ITGAM, ITGAX, ITGB2, ITGB5, ITM2C, ITPKB, ITPR1, ITPR2, ITPR3, JADE1, JAK3, JAKMIP3, JAML, JCHAIN, JDP2, JKAMP, JPH4, JPT1, JRK, JTB, KANK3, KANSL2, KBTBD4, KCNAB2, KCNE5, KCNK1, KCNK6, KCNMB1, KCNN4, KCTD17, KDM2B, KDM3A, KDM5A, KDM6A, KIAA0513, KIAA1143, KIAA1328, KIAA1755, KICS2, KIF19, KIF21A, KIF21B, KIFC3, KIR3DL3, KIT, KLF16, KLF9, KLHDC2, KLHL28, KLHL30, KLHL6, KLK4, KMO, KMT2A, KMT2C, KRABD2, KRR1, KRT36, KRTCAP2, LAD1, LAG3, LAIR1, LAMTOR2, LAPTM5, LARP4, LARS2, LASP1, LAT2, LCK, LCP1, LCP2, LDLRAD2, LDLRAP1, LEMD2, LEMD3, LFNG, LGALS9, LGALS9C, LGALSL, LHFPL6, LHPP, LILRA3, LILRA5, LILRA6, LILRB1, LILRB2, LILRB3, LILRB4, LIMA1, LIMD2, LIMS2, LIN7A, LIPA, LIPH, LIX1L, LLPH, LMAN1, LMNA, LMO2, LNX1, LONRF3, LOXL3, LPCAT1, LRCH3, LRG1, LRRC28, LRRC32, LRRC45, LRRC59, LRRK1, LSG1, LSM10, LSM12, LSM2, LSP1, LST1, LTB, LTC4S, LURAP1L, LY6E, LY86, LY9, LYL1, LYN, LYPD6, LYPLA2, LYZ, LZTFL1, MAB21L3, MAD2L1BP, MAF, MAGED2, MAGI1, MAP2K3, MAP3K14, MAP4K1, MAP7D1, MAPK12, MAPK7, MAPKAP1, MAPKAPK5, MARF1, MARVELD1, MATK, MBD4, MBIP, MBTPS2, MCOLN2, MCUB, MEA1, MEAF6, MECOM, MED13L, MED21, MEGF8, MEGF9, MEIS2, MET, METTL14, METTL24, METTL3, METTL4, MFGE8, MFNG, MFSD2A, MGA, MGAT4A, MGAT5B, MICAL1, MICALL2, MICB, MICU3, MID1, MIEF1, MIEF2, MIEN1, MIF4GD, MIIP, MILR1, MIPEP, MIS18BP1, MITD1, MKNK1, MKRN2, MLEC, MLKL, MLLT11, MLPH, MLX, MLXIPL, MMGT1, MMP25, MN1, MNDA, MNMIP1, MON2, MOSMO, MPC1, MPRIP, MPV17, MRC2, MROH8, MRPL14, MRPL2, MRPL53, MRPL55, MRPL57, MRPS10, MRPS15, MRPS18A, MRPS18B, MRPS23, MS4A4A, MS4A6A, MSANTD3, MSH4, MSL2, MSL3B, MSR1, MSRA, MSTO1, MT1E, MT1F, MT1M, MTFP1, MTHFR, MTMR11, MTMR3, MYD88, MYEF2, MYNN, MYO18A, MYO1A, MYO1C, MYO1D, MYO1F, MYO1G, MZT2B, NAA25, NAA38, NABP1, NADK, NAGK, NCAN, NCAPD2, NCAPD3, NCBP2, NCF1, NCF2, NCF4, NCK2, NCKAP1L, NDUFB9, NDUFS5, NECAP2, NECTIN4, NEDD4L, NEK6, NELFE, NEMP1, NENF, NEU1, NEU4, NFAM1, NFATC1, NFATC3, NFIC, NFKB2, NFKBIE, NGLY1, NHERF2, NIT1, NKIRAS2, NKTR, NLRC5, NLRP1, NLRP12, NLRP3, NMD3, NME2, NME8, NNMT, NOD2, NOL3, NOL8, NOP9, NOS2, NOS3, NOVA1, NPHP4, NPL, NPLOC4, NPNT, NQO1, NR1D2, NR2C1, NR2C2, NR2E3, NR3C2, NRBP1, NRM, NRROS, NRXN3, NSUN7, NT5C, NT5DC3, NTAN1, NTN3, NTPCR, NUBPL, NUDT13, NUDT21, NUDT3, NUP205, NUP37, NUP50, NWD1, NXN, OAS2, OAZ3, OBSCN, OCIAD1, OCIAD2, OCRL, ODF4, OGT, OPLAH, OPRL1, OPTN, OR1L8, OR1N1, ORAI2, OSCAR, OSTM1, OTOA, OTUD1, OVCA2, P2RX1, P2RY6, P2RY8, P3H1, P4HB, PABIR2, PACC1, PADI2, PADI4, PALD1, PALM2AKAP2, PALS1, PAM, PAPPA2, PARVG, PATL2, PCBP1, PCGF6, PCLO, PCNX1, PCNX4, PDCD1, PDCD1LG2, PDCD2, PDCD6IP, PDCL3, PDE2A, PDGFA, PDGFB, PDGFRA, PDHA1, PDLIM1, PDLIM2, PDLIM7, PDP2, PDPR, PEAK3, PECAM1, PELI1, PEMT, PERP, PEX10, PEX12, PEX5, PFDN2, PFKM, PFN1, PHC2, PHC3, PHF23, PHKA2, PHLDB1, PHLDB2, PHLPP1, PI4K2A, PIEZO1, PIK3C3, PIK3CD, PIK3R4, PIK3R5, PILRA, PINK1, PITPNM2, PKN3, PKNOX1, PLAC8, PLAGL2, PLAU, PLB1, PLCB2, PLCH1, PLD2, PLD4, PLEK, PLEKHM1, PLEKHM2, PLEKHO1, PLEKHO2, PLK3, PLOD1, PLP2, PLPP1, PLSCR3, PLTP, PMP22, POFUT1, POLDIP2, POLR1F, POLR1H, POLR3GL, POU2AF1, POU6F1, PPARA, PPARG, PPM1A, PPM1G, PPM1L, PPP1CC, PPP1R11, PPP1R12A, PPP1R14A, PPP1R18, PPP1R3G, PPP1R7, PPP1R9A, PPP1R9B, PPP2R5D, PPP4R2, PRADC1, PRAM1, PRDM1, PRDM4, PRDX1, PREB, PREX1, PRG2, PRKAG1, PRKCB, PRKCE, PRKCQ, PROC, PROCR, PRODH, PRR14L, PRTG, PRXL2C, PSAP, PSD2, PSMA5, PSMB1, PSMB3, PSMB6, PSMB8, PSMB9, PSMC5, PSMD3, PSMD4, PSME4, PSMG4, PSTPIP1, PTAFR, PTCRA, PTGDS, PTGER4, PTGES3, PTGIR, PTGR2, PTPN18, PTPN22, PTPN6, PTPN7, PTPRCAP, PTPRO, PTRHD1, PUS7L, PUSL1, PVR, PWP1, PXDC1, PXK, PYCARD, PYCR2, PYHIN1, QRICH1, QTRT2, RAB20, RAB21, RAB24, RAB29, RAB37, RAB3B, RAB3IL1, RAB42, RAB5B, RABIF, RAC2, RAD51D, RAD52, RAD54L2, RADIL, RAF1, RALGAPA2, RALGAPB, RALGDS, RAMP3, RAP2C, RAPGEF2, RARA, RARB, RASA2, RASA3, RASA4, RASAL3, RASGRP2, RASGRP4, RASIP1, RASL10A, RASSF2, RASSF5, RBFOX2, RBL2, RBM12, RBM12B, RBM23, RBM47, RBM5, RBM6, RBP5, RBSN, RCN3, RCSD1, RDH11, RDH14, RELCH, RELL2, REST, RETREG3, RFC1, RFNG, RFT1, RGS10, RGS14, RGS18, RGS19, RHBDF2, RHBDL2, RHOB, RHOC, RHOD, RHOH, RIC1, RIN3, RING1, RIOX2, RIPK1, RIPPLY3, RMP64, RNASE1, RNASE2, RNASE6, RNASET2, RNF13, RNF135, RNF149, RNF152, RNF168, RNF5, RNMT, RNPEP, RNPEPL1, RPF2, RPGRIP1L, RPIA, RPL15, RPL17, RPL35A, RPL6, RPP21, RPP38, RPP40, RPRD1B, RPS3A, RPS6KA1, RRAGB, RRP36, RSAD2, RSBN1L, RSRC1, RSU1, RTCA, RTTN, RUBCNL, RUNX2, RUNX3, RUSC1, RWDD1, RXYLT1, RYR1, S100A11, S100A13, S100A2, S100A4, S100A6, S100A8, S100B, S100Z, S1PR4, SAA2, SACK1G, SACM1L, SACS, SAMD3, SAMSN1, SAP30, SAPCD1, SART3, SASH3, SATB1, SCAF11, SCAI, SCAMP3, SCIMP, SCLY, SCNM1, SCO2, SCRN2, SDC2, SDC3, SDF4, SECISBP2, SECISBP2L, SECTM1, SEL1L, SELENOT, SELP, SELPLG, SEMA5B, SENP2, SENP5, SERAC1, SERPINA1, SERPINA5, SERPINB6, SERPINB9, SERPINE2, SERPINF1, SERPING1, SETD2, SETD5, SETMAR, SF3B3, SFR1, SFTPC, SFXN3, SGIP1, SGK1, SH2D1A, SH2D2A, SH2D3C, SH3BGRL3, SH3BP5, SH3KBP1, SH3RF3, SHC1, SHTN1, SIGLEC1, SIGLEC10, SIGLEC14, SIGLEC7, SIGLEC9, SINHCAF, SIPA1, SIRPA, SIRPB2, SIRPD, SIRPG, SIT1, SKAP2, SKI, SLA, SLA2, SLAMF1, SLAMF6, SLAMF7, SLAMF8, SLC12A7, SLC14A2, SLC15A3, SLC1A3, SLC25A10, SLC25A11, SLC25A35, SLC25A36, SLC26A7, SLC26A9, SLC27A3, SLC29A3, SLC2A12, SLC2A5, SLC2A6, SLC30A9, SLC33A1, SLC35B2, SLC35E1, SLC35F6, SLC36A4, SLC37A2, SLC38A1, SLC38A10, SLC39A1, SLC39A4, SLC39A9, SLC45A1, SLC46A3, SLC47A1, SLC47A2, SLC49A3, SLC50A1, SLC5A3, SLC66A1, SLC68A1, SLC6A12, SLC6A6, SLC7A7, SLC9A5, SLC9A9, SLCO2A1, SLCO3A1, SLCO4A1, SLMAP, SMAD4, SMAP2, SMARCAD1, SMARCC2, SMG1, SMG5, SMIM12, SMIM29, SMIM3, SMIM7, SMPD2, SMPDL3B, SMTNL2, SNAPIN, SNF8, SNX10, SNX11, SNX17, SNX20, SNX3, SNX5, SOD3, SON, SOS2, SOX8, SP140, SPAG7, SPATA25, SPATS2L, SPI1, SPN, SPNS2, SPNS3, SPON1, SPOPL, SPPL3, SPSB1, SPTLC2, SQOR, SRGN, SSU72, ST18, STARD13, STARD5, STAT4, STAT5A, STEEP1, STK10, STK32C, STK40, STRADA, STRAP, STRBP, STRN3, STT3B, STYX, SUGP2, SUMF2, SUSD2, SVBP, SYBU, SYNC, SYNGR2, SYNJ2, SYNJ2BP, SYNPO, SYTL1, SZRD1, TACO1, TACSTD2, TAF1, TAF12, TAGLN2, TANC2, TAP1, TAP2, TAPBP, TARP, TAS2R14, TAS2R19, TAS2R31, TASL, TAX1BP3, TBC1D10C, TBC1D15, TBC1D22B, TBC1D24, TBC1D7, TBC1D8, TBCD, TBCE, TBX21, TBXA2R, TCF21, TCHH, TCHP, TCL1A, TCL1B, TEAD4, TET2, TFCP2, TGFBI, THAP3, THAP4, THAP5, THAP8, THAP9, THEMIS2, THRB, THSD4, THUMPD3, TIAM1, TIGD7, TIGIT, TIMCC, TIMM21, TIMP1, TIPE2, TIPRL, TLCD3A, TLCD4, TLNRD1, TLR1, TLR10, TLR2, TLR6, TM4SF1, TM9SF4, TMA16, TMBIM6, TMC5, TMC6, TMC8, TMED2, TMEM100, TMEM102, TMEM106A, TMEM107, TMEM11, TMEM121B, TMEM145, TMEM176A, TMEM176B, TMEM186, TMEM192, TMEM217, TMEM234, TMEM245, TMEM260, TMEM37, TMEM39A, TMEM44, TMEM50A, TMEM62, TMEM63A, TMEM63B, TMEM71, TMEM80, TMEM86A, TMEM88, TMPPE, TMPRSS2, TMSB10, TMUB2, TNF, TNFAIP1, TNFAIP2, TNFRSF13B, TNFRSF18, TNFRSF1B, TNFRSF25, TNFRSF8, TNFSF12, TNFSF12-TNFSF13, TNFSF13B, TNFSF8, TNIP1, TNIP2, TNNI1, TNNI2, TNRC6A, TOGARAM1, TOP2B, TOR1AIP1, TOR3A, TOX2, TP53BP1, TP53BP2, TP53I13, TP53I3, TPK1, TPM2, TPM3, TPSAB1, TPSB2, TRAF3IP2, TRAF5, TRAK1, TRAPPC1, TRAPPC11, TRAPPC3, TREM1, TREM2, TREML2, TRIAP1, TRIM14, TRIM16, TRIM2, TRIM26, TRIM28, TRIM47, TRIM52, TRIM56, TRMT44, TRMT5, TRMT9B, TRNAU1AP, TRPM2, TRPV2, TSEN2, TSKU, TSLIG1, TSSK1B, TSSK4, TTC14, TTC17, TTC19, TTC39A, TTC5, TTI1, TTYH3, TUBB2A, TWIST2, TWSG1, TXNDC5, TYMP, TYROBP, U2AF2, U2SURP, UAP1, UBA2, UBA5, UBA6, UBE2F, UBE2G1, UBE2H, UBE2J2, UBE2N, UBE2Q1, UBE3B, UBN2, UBP1, UBQLN2, UBTD1, UBXN2A, UCHL3, UFC1, UGT8, UNC119B, UNC13D, UNC93B1, UQCC2, URI1, USF3, USP10, USP19, USP30, USP51, USP7, UTP11, VAMP5, VAMP8, VASH1, VAT1, VAV1, VCF1, VHL, VKORC1L1, VMA21, VMO1, VPS33A, VRK3, VSIR, VSX1, VWA1, WARS1, WAS, WBP11, WDFY4, WDR6, WDR7, WDR81, WDR82, WHR1, WIPF3, WIPI1, WNT10A, WRAP73, WSB1, WWC2, XAB2, XAF1, XCL1, XCL2, XPC, XRN1, YAF2, YBX1, YLPM1, ZBP1, ZBTB26, ZBTB39, ZCCHC24, ZDHHC14, ZDHHC17, ZDHHC18, ZEB2, ZFAND2B, ZFC3H1, ZFHX3, ZFYVE26, ZIK1, ZKSCAN1, ZKSCAN2, ZKSCAN7, ZMYM3, ZMYND15, ZNF100, ZNF107, ZNF112, ZNF12, ZNF134, ZNF136, ZNF14, ZNF141, ZNF146, ZNF148, ZNF160, ZNF17, ZNF175, ZNF18, ZNF180, ZNF182, ZNF19, ZNF197, ZNF200, ZNF217, ZNF223, ZNF224, ZNF226, ZNF227, ZNF23, ZNF236, ZNF24, ZNF253, ZNF254, ZNF257, ZNF275, ZNF302, ZNF304, ZNF311, ZNF317, ZNF333, ZNF345, ZNF350, ZNF397, ZNF407, ZNF41, ZNF417, ZNF426, ZNF429, ZNF43, ZNF430, ZNF439, ZNF44, ZNF440, ZNF441, ZNF445, ZNF45, ZNF460, ZNF473, ZNF493, ZNF500, ZNF501, ZNF502, ZNF506, ZNF507, ZNF530, ZNF534, ZNF543, ZNF546, ZNF548, ZNF550, ZNF551, ZNF557, ZNF558, ZNF561, ZNF562, ZNF566, ZNF568, ZNF572, ZNF585A, ZNF585B, ZNF586, ZNF587, ZNF597, ZNF605, ZNF608, ZNF616, ZNF619, ZNF620, ZNF621, ZNF627, ZNF654, ZNF664, ZNF665, ZNF674, ZNF691, ZNF699, ZNF700, ZNF708, ZNF709, ZNF714, ZNF721, ZNF737, ZNF740, ZNF75D, ZNF76, ZNF761, ZNF763, ZNF766, ZNF776, ZNF780B, ZNF785, ZNF790, ZNF791, ZNF81, ZNF827, ZNF84, ZNF843, ZNF844, ZNF875, ZNF91, ZNRF3, ZSCAN21, ZSCAN23, ZSCAN30, ZSCAN5B, ZSWIM7, ZXDC, ZYX
